Gene lists read by software from the paper's tables and supplementary files (Rummagene). Names were converted to human gene symbols, whatever the organism studied; row order is not kept.

Genes (22): CALM1, CD247, CDK2, CTNNB1, CTTN, EGFR, EPHA7, EPHB1, EPOR, FER, FES, FRK, JAK1, KRT6C, LCK, MST1R, PDGFRB, PDPK1, PECAM1, PIK3R1, PXN, RET
Column: 10456_2011_Article_9231.nxml--Peptide_substrate
Caption: in DTC-negative patients was stronger than in patients with positive DTC status (P = 0.04**2**)  Array phosphopeptides (generated by tumors from patients with and without disseminated tumor cells to bone marrow) with different levels of ex vivo sunitinib inhibition (P < 0.05), listed according to signaling pathway connectivityAngiogenesisPDGFRBFLT-1 (VEGFR1)KDR (VEGFR2)EPORPECAM-1PIK3R1EGFRCell adhesion, migration, and invasionCALM1FESFERLCKPXNMST1RCTTNCell survival and proliferationCTNNB1JAK1PDPK1OtherCD247CDK2EPHA7EPHB1FRKKRT6ERET

Paper: PMC3214264
